Source: Rummagene, which extracts columns of genes from supplementary tables. Genes are given as human symbols even where the study used another organism, and not in the table's order.

Genes (6): MYH6, GATA4, TLL1, ACTC1, CITED2, TBX20
Column: v1.xml-Table_1-Unnamed_0

Paper: PMC4369156
